Source: Rummagene, which extracts columns of genes from supplementary tables. Genes are given as human symbols even where the study used another organism, and not in the table's order.

Genes (47): FCGR2A, STAT1, JAK2, SHC1, SPTA1, STAT3, PCDHAC2, TOP2B, CD2AP, ARHGAP32, SPRY4, CD33, GRB2, CBL, KLF5, INPP5D, PLCG1, OTC, SLC4A7, ADD2, ALDOA, SURF1, MAPK11, EZR, TNFRSF19, VAV1, FRK, ERCC6, GAB1, SPTB, CRKL, PIK3R1, SH2B3, GAB3, PIK3CA, HGS, PTPN18, STAT5A, AFDN, MAPK3, EPOR, MAPK7, FRS2, INPPL1, FBXW11, STAT5B, MAPK1
Column: v1.xml-Table_1-Unnamed_0

Genes (32): DUSP2, RHOB, SOCS3, GDF15, EGR4, CCL2, IRF1, NFKBIZ, EPAS1, AREG, PTGS2, RAB11FIP1, PMP22, PLSCR1, CISH, PHLDA1, OSM, SOCS2, IER3, CD80, FOS, KLF6, MAFF, BMP2, VMP1, SOCS1, CD69, THBS1, CXCL2, EGR1, EGR3, EGR2
Column: v1.xml-Table_3-GeneSymbol

Genes (25): EGR2, CCL2, OSM, KLF6, CISH, THBS1, EGR1, CXCL2, SOCS1, IRF1, AREG, MYC, BMP2, EGR4, CD69, PHLDA1, FOS, MAFF, SOCS3, DUSP2, CD80, NFKBIZ, IER3, PTGS2, EGR3
Column: v1.xml-Table_4-Unnamed_0

Paper: PMC3985406
